Paper: PMC8884725
Source: Rummagene, which extracts columns of genes from supplementary tables. Genes are given as human symbols even where the study used another organism, and not in the table's order.

Column: elife-75317-supp1.xlsx-Supp_Table_4-Unnamed_14
Caption: evidence of horizontal pleiotropy or weak instrument bias (Figure 1a, Figure 1—figure supplement 1a, **Supplementary file 1**)  Supplementary tables 1-24
Genes (588): ETAA1 ERG MLLT3 SRSF3 NREP SPAG1 GFOD1 SALL1 CLIC4 CEP78 FANCC MEF2A FCRLA NCOA5 DLL1 OBP2B EGLN3 TMC6 ESR2 PCGF5 LUC7L KITLG LIN54 NAA25 MAX AMPD3 KCNK5 CSF1 RYBP NFIX CREM SPRTN TRPM3 PYY FBXO24 PRR12 TNPO1 AGFG2 ABCC4 SRSF4 GRHL2 BICC1 PDE8B SPI1 RECQL5 UBXN6 BMAL1 FGGY BCAS3 PLCB3 SUPT4H1 IGF1R CSF2RB ESRP1 HKDC1 NDRG4 PHF20 CASZ1 RBPMS KCTD6 INVS PLIN4 FGF5 DENND2B GIP BRD2 BTAF1 RUNX1 MEIS1 CTU2 DLG4 LITAF DISC1 VAC14 NLRP3 DGKD CD36 DHX38 SYNPO MICB RREB1 TRIB2 PPP5C NUMB PPP1R3A ABCA1 WWOX NR5A2 IMP3 IL27 MUC3A PAN3 ASXL2 LTBP4 LBH FRS3 MYH11 SMAD3 CAV1 NUDT3 APOB NTPCR GSTA1 ADGRL4 BCL7A CGNL1 MAG SLC24A1 IER3 RSPH9 SAMM50 NFIA HNF4A BABAM2 PRKDC NUMBL PER1 EHMT2 TAPBP GPRC5A FUBP3 PDE9A MTX1 TAP2 MAML2 TOP1 SOX6 PODXL POMP FANCA ZC3HC1 RGS14 GALNS TMEM9 RAI14 MAST2 PIAS1 MPZL2 FOXD2 VPS39 MFF PEAR1 SIM2 ZEB2 GNL1 OR2W3 DPF3 DLL4 MPRIP DMPK PDCD5 OSMR CTIF POLR2L GYS2 SAV1 TACC3 ASB3 NFAT5 ADCY6 NSF CDT1 TTBK2 TTC13 BID KLHL3 BCL6 OST4 SPECC1 CD28 UGT8 CALD1 TCF21 CXCL12 TRPV4 ATXN2 FSCN1 SLC25A37 CCER1 EXOC3 FZD5 MCTP2 FBLN2 HK1 CLCNKB AFF3 STX16 SCAP OR2J3 FBLN1 QKI GMPR SPTA1 LPIN1 MITF IKZF1 NFIB WNT7B NRG1 GAS6 HBS1L SH2B3 ASH1L TPD52L3 FOXC1 PRKAG2 SUSD1 CRHR1 SLC44A4 FRMD5 HLA-DPB1 RERG TRPS1 IRS1 TOMM22 CPNE4 FFAR2 FNTB IL2RB EFNA1 SMAD1 SPTBN1 SOS2 PPARG PCBP1 BAG6 BCAS1 GRB7 CEBPA PPP1CB SCGN NCAN IKBKB SMOX STK33 LEPR B3GAT1 TBK1 ADCY4 TFR2 SMOC1 MTMR3 HNF4G CXCR4 GON4L POU2AF1 ARL4A KLF7 B3GALT4 IRS2 PKN3 TDRKH AFF1 GMDS GPX6 ABT1 ZMIZ1 SKAP1 NOSIP PABPC4 BDNF MYB RNLS NRG4 ITPR1 ADGRV1 STAC SAE1 FOXO1 PRL CDC27 ACTN1 EDNRA PACRG OTUD4 C1QL1 SURF6 DDX41 RRAGC IRAG1 TFRC KLHL8 BACH1 NRIP1 SDC1 FBXO22 FGD5 RGS3 TOX3 LCTL AP3D1 MUC22 LRIG1 EBF1 LY86 FOXP1 IRX6 FGFR4 PTPN2 CCND2 SSH2 NOL3 RNF43 TBX21 IFT81 IFT22 ANK1 SCD5 ATP5MG AAK1 BSN MEF2C EMX2 PKHD1 FAM20C EGLN2 MRS2 PRSS3 TIE1 JAG1 ALMS1 YPEL2 TMEM259 FXYD1 SP2 MTDH GLIS3 IQCH PLCL2 GLRA2 LSM4 JAG2 HDDC2 DDR1 TBX6 CDK12 DGKB WLS ARID2 CUX2 MECOM KMT2A GBGT1 EHD4 SMAD7 SMAD6 CIMIP4 BRI3 DLG2 MYO5B RAB10 RXRA RMI1 FADS2 FUT2 UBTF EMP2 PDE7B BAMBI FOXF1 LSM2 PKN2 DDX50 CTBP2 LIPE WNT3 CRLF3 NADK EPAS1 BEND7 HBM RBMS2 WIPI1 RORA SKIC2 NPRL3 BMP10 GATA3 RAP1A PAX8 MAFF TBX5 GRB14 FUT8 ESRRG ING5 PPP1CA BRAP NUF2 MET VEGFA MYO9A PALM3 VLDLR POP7 PHB1 THADA SLC25A26 AZIN1 ACTN4 HFE ZAN KIT PTK7 PHGDH HNF1B EGLN1 PPM1F WNT7A PANK1 C5AR2 PMP22 VAV2 CCDC9 MBNL1 GDF2 ETV6 ATXN10 DNA2 KCNH1 ATF6 ADH1B KCNK3 NPVF UBD GFI1B GFRA3 EIF3J PLK2 S1PR1 ITPKC PLPP3 RIGI RSPO3 MGRN1 EEPD1 NCOA7 NSRP1 HLF CPSF6 SPPL3 DOT1L LARP1 ABCA6 FBXO21 LSP1 FRAS1 PUM1 EXD1 TOX2 TTC28 AXIN1 KCNN4 FZD8 SCN8A RBPJ EYA4 SNX30 HEXA MAS1L SMUG1 TMCC3 ITPR3 TNK2 OR2J2 APOL3 PROX1 XBP1 TJP2 PRSS16 STMN3 DHRS3 HES1 AIRE ZBTB4 WDR1 FGD2 PHC2 PYGB PTPRJ SPDYA MPDZ GRB2 EHF NEO1 ZNF12 IMPA2 STX1B EDN1 RBMS3 PTPRC CBFA2T3 EPO GOSR2 KLF6 PKDCC ATP5PO TAL1 PDE8A SLC17A1 WDR81 SOX5 ZFPM1 GREM1 LIN52 ACOT6 MYL10 HNF1A ABCA4 TRABD2B SP1 PREP IRX1 SLMAP ULK4 NEDD4 MARK4 PLCD3 KIF1B PTBP1 C21orf91 CBX7 ARL15 PKP4 TRIM4 DAB2 GCKR EDNRB ZFHX3 RARB AQP4 LFNG SPIDR NAT16 SOCS5 MORC3 KNTC1 VAMP3 BMP6 KIF11 PLLP PLCB1 EMC10 ZAR1 LRRD1 CSPG4 DCDC1 HMGN4 ADCY9 GTF2I GATA5 CNNM2 HLA-DRB5 LYPD5 MAPT RPP21 CD5 ZMIZ2 UBN1 RXFP2 TPM1 DACH1 TUBGCP4 NRIP3 MYH9 RAF1 PADI2 TP53 BMP2K RUSC1 YDJC TBX3 SMIM1 PSMG1 CENPW DDA1 RBM38 SIM1 LAMC1 TERT FMN1 SERPINE1 UQCR10 AMZ1 SP4 MED22 NCOA1 AZGP1

Column: elife-75317-supp1.xlsx-Supp_Table_5-Unnamed_14
Caption: evidence of horizontal pleiotropy or weak instrument bias (Figure 1a, Figure 1—figure supplement 1a, **Supplementary file 1**)  Supplementary tables 1-24
Genes (678): SMOX QKI CIMIP4 SOCS5 PKP4 MICB CSK TMEM9 EPO KIF11 SMAD7 NRIP3 LTBP4 KLF6 BCAS3 MARK4 EMP2 FGF5 TACC3 PTCD1 SPPL3 NADK CLCNKB PAN3 ITPR3 ACOT7 MYH11 RIPK3 IL2RB SMOC1 GATA5 WHR1 ZC3HC1 GORAB BMP2K TMA7 KLHL27 SMUG1 EBF1 MEF2A TOMM22 EGLN3 DCDC1 CSF2RB IRS2 RUSC1 FBLN1 KLF13 DAB2 SFXN2 SRSF3 PRSS3 TBX15 ERG SENP7 BAMBI HRH1 AXIN1 YPEL2 ANO10 IFT22 FADS3 VEGFA ASCC3 WDR81 IL6R SFTA2 CSPG4 TNF CRIPTO ACOT6 ATXN2 AGFG2 ATP5MG CXCR5 TBX21 PTK7 PLCE1 LY86 KAT5 NSF FMN1 PARD3 CXCL12 SERPINE1 DRD2 CTU2 SUPT4H1 RGS12 GFRA3 RBMS3 RSPO3 MBNL1 PABPC4 EEF1A1 CTIF RAF1 IRX6 SGF29 DLG4 SCAP HBS1L FAM20C SLC30A10 ADGRL4 ING5 FUT8 APOB SALL1 PTEN LCTL WLS TNS2 DYM HDDC2 RGS3 PROX1 WNT7A NAA25 MCHR2 CBFA2T3 HES7 FZD8 TOX2 TMC6 OR2J2 WNT4 BTNL2 FFAR2 MYO5B RORA RPP21 PIAS1 STK33 DGKQ AFF3 PPM1F BCAS1 ZNF12 SOX6 DDR1 MEF2C CLIC4 TJAP1 BRI3 MXD3 MPZL2 C5AR2 PLCB1 LAMA5 FEM1A PDE7B HK1 NAT8 UBN1 EDNRA NCOA7 ARL4A CRADD AURKB CXCR4 MAP1S SCGN GFRAL KIT RBMS2 ABCG8 SPIDR HEXA ZFHX3 DMBX1 AFF1 SH2B3 IRX1 RMI1 GRHL2 NCOA1 PEPD EYA4 CREM DPEP1 MECOM CALB2 NFAT5 BSN JAG2 PLLP LIN52 ABCA4 GAS6 ATP5PO HNF4A DMPK MITF DDX31 APOL3 NOTUM BABAM2 OR2W1 MFF ZMIZ1 CDT1 HNF1B PRLR GATA4 MAML2 DDX50 VAV2 IP6K2 KCNN3 SYNPO MGRN1 TCEA2 LITAF DHX38 INHBC FADS1 FRMD5 GLIS3 PLCD3 HNF4G SUSD1 PSD4 CGNL1 MTUS1 FOXF1 B3GAT1 FOXP1 ADCY9 CPEB2 MLLT3 AP3D1 ESRP1 GPN1 TET1 HM13 EHF FIGN BDNF TPM1 RGS14 HLA-DRB5 ARL15 TNK2 TRIM4 POLR3F S1PR1 LPAR1 TJP2 CMIP SAE1 DLG1 ABCA6 TRIB1 VAMP3 CCND2 MEIS1 BICC1 FBN1 VPS52 MCTP2 CUX2 LAMC1 AZGP1 PDGFC GPX6 RECQL5 EGLN2 MORC3 SPI1 ULK4 SPRTN OR2W3 HKDC1 POU2AF1 MYB RXFP2 ASH1L SIM2 TCHP BRAP IER3 RRAGC TOX3 TTBK2 TANK SAV1 CSF3 BMP8B EIF3J KIF1B DENND2B PPP6R2 GTF2I FBLN2 NFIB SNX30 CTU1 AZIN1 KCNK5 CREB1 AOC1 POMP PPP1CB PMP22 RAI14 SPAG1 PLK2 NDRG4 FUT1 HLX NCAN MYH9 FOXO1 TRIT1 GRB2 KLF7 LEPR UBE3C PANK1 ADGRV1 PTPRC FHL2 ZMIZ2 PKHD1 ESR2 IGF1R C1QL1 MTX1 TRABD2B SIDT2 EMC10 CD36 STMN3 FZD7 SAMM50 PLIN4 MAS1L KLHL3 SNRPA TCF23 SLMAP CAV1 OBP2B COPS4 IQCH DPF3 EXD1 TIE1 NCOA5 DLL1 CEBPA PLCB3 CORO7 ABHD6 NEDD4 MAX ACTN4 EPAS1 NUDT3 FRS3 PSMG1 CSF1 LSM2 AMHR2 WWOX STOM KIF2A RREB1 DNA2 CDCA2 SSPN SCYL1 SMAD6 CPSF6 FLRT2 PLPPR3 MYO9A KCNN4 DACH1 DGKD GATA3 TKT BCL7C RBM38 B3GALT4 TAL1 KCNK3 THEM4 MTMR3 DLG2 ARNT2 NPRL3 EDNRB MISP PDE8A TMCC3 PTPRJ SRSF4 JAG1 PLCL2 VAC14 SLC17A2 TGM5 TEX14 PBX1 KITLG GFI1B LEKR1 RIGI GMDS MTDH SP4 FANCC VPS39 CDK12 CD5 LSP1 ZEB2 SPDYA ASB3 THADA EHD4 UBXN6 FGFR4 RBPMS DHRS3 PKN3 RXRA ESRRG SOS2 WIPI1 ITPKC CALD1 ANK1 TBX5 OCM EYA2 EDN1 NOS1AP ATXN10 SPECC1 JADE2 HBM TP53 PACRG IKZF1 NREP ALX1 NRIP1 MMP16 RERG BMP6 PTPN2 TMEM259 FCRLA OSMR IMPA2 BNC2 PDE9A NR5A2 GLRA2 KCNH1 CPEB4 RARB JAZF1 LSM4 GON4L ADCY6 WNT9B FRAS1 PXK RBPJ TTBK1 GRB14 TNPO1 ITPR1 SCN8A LPIN1 MTERF1 GDF2 PDE8B SP2 PUM1 GSTA2 OR2B2 FBXO22 MYL10 BMP7 ZBTB4 PHGR1 MUC3A TTLL4 SMAD3 BCL6 PLPP3 LFNG PCBP1 SNX10 CASZ1 TCF21 DLL4 MAFF CTBP2 FGD5 PKDCC FBF1 FOXC1 TFRC DZIP1 NRG1 PRKDC BMAL1 RSPH9 PRR12 PREP NUF2 FBXO21 GSTA1 IRS1 FOXD2 EEPD1 LBH POP7 AMPD3 CHD3 UGT8 FSCN1 GYS2 IRF8 NEO1 TRPS1 BRCA1 BACH1 HCAR1 TPD52L3 ABCA7 TOP2B WDR12 ZAN BMP10 HHIP PHC2 BCL7A DISC1 EXOC3 MED24 AQP4 FNTB FXYD1 STX16 ELL TBX3 GPRC5A TAP2 LYPD5 SDC1 SRGN TRPM3 HLA-DPB1 CEP78 TRIB2 TERT FUT2 FUBP3 SBNO1 BMP2 ABCC4 VLDLR BANK1 TOP1 SPO11 AMZ1 RUNX1 ARID2 RYBP IMP3 PRSS16 SPTBN1 TFR2 FOLH1 FGD2 NLRP3 NFIA ETV6 FGGY LARP1 PRL CFB OR6Y1 RAPH1 SOX5 SLC25A37 DOT1L AGAP3 MRS2 MPDZ LRIG1 PEAR1 FCHO2 MET SSH2 C21orf91 ZFPM1 PTPRF STAC SURF6 IRAG1 ASXL2 MAPT RAP1A CHEK2 NUMBL VMP1 GCKR TTC28 WNT7B SMIM1 SLC17A3 HLF RAB10 CCER1 BID BEND7 EGLN1 CRLF3 HES1 ADH4 GMPR SMAD1 AIRE NUMB PHGDH KCNH6 A1CF GALNS GFOD1 ZMAT5 EFNA1 MAST2 NTPCR POC1A PKN2 SKAP1 PRRX1 NRG4 CCDC9 RNLS HNF1A AAK1 WDR72 NPVF DGKB EMX2 PPARG NAT16 DNAI4 EDEM2 TPCN2 PRKAG2 TDRKH MPRIP GBGT1 WNT3 PODXL MARK3 VEGFC OR2J3 MOG LUC7L PADI2 CELF2 OR5V1 ABCA1 CBX7 REPS1 NFIX PPP1CA

Column: elife-75317-supp1.xlsx-Supp_Table_6-Unnamed_14
Caption: evidence of horizontal pleiotropy or weak instrument bias (Figure 1a, Figure 1—figure supplement 1a, **Supplementary file 1**)  Supplementary tables 1-24
Genes (558): SLC44A4 PALM3 FGGY NRAP DNA2 ADGRV1 KCNH1 SCGN PLD2 KDM3B OGDHL SPECC1 PDE9A FRS3 MORC3 ABT1 ACYP2 TET2 APOL3 ZFPM2 RBMS2 VDR MYL10 HEG1 BCL6 EHMT2 CALD1 PDE8B PKDCC KIFC1 NUMB RAF1 PEAR1 LAMA5 PPIA DPEP1 DHX16 SUPT4H1 GATA3 TRAM2 NRIP1 TRPS1 WWOX TPM1 ITM2B JAG1 EMX2 TMCC3 POLR2L PPP5C GMDS MECOM IMP3 SURF6 PDGFC RCN1 FZD5 SPPL3 THADA CDK12 TFDP2 TNK2 CXCR4 ZAN SERPINF2 SOCS5 FOXF1 HDAC5 SENP1 EMP2 TMC6 IRAG1 NFE2 LFNG VEGFA NFAT5 MBNL1 NEFH ASB16 DDA1 GDF2 SUSD1 BLOC1S1 CEBPA TAF3 KLHL8 SP6 LBH HNF1A POP7 PPP1CB CCND2 KIFBP TAF4B PTPRC FOXP1 EDNRB BID SP4 MPDZ HBS1L NAT8 AP3D1 DCDC1 AMPD3 ERBB3 C1QL1 ATP5MG FOXC1 ILDR1 RPP21 ACTN1 EHD4 AZGP1 HES1 PODXL ARL4A BMP10 PLCD3 TBX5 S100Z PPARG STX17 PDE7B GATA5 FBLN1 ZNF12 LSM4 KIT SGK1 SCN8A DDX23 FAF1 EXOC3 TOX2 SALL1 CSF2RB EIF3J KLHL3 IFT81 PRR12 PSMG1 EPO FFAR2 HNF1B MGRN1 FAM20C SAMM50 B3GALT4 PBRM1 BAG6 GPRC5A OR5V1 SKIC2 MAML2 PTK7 BDNF FGF5 ASXL2 GLRA2 GCKR RECQL5 PLIN4 SRGN FRMD5 BCAS3 SKAP1 CBX7 FUT8 ZMIZ1 CLCNKB SCD5 AFF3 TERT BFSP1 FBXO22 DHRS3 AIRE RMI1 NAT16 PMP22 MICB NRG4 PROX1 SRSF3 PKP4 HDDC2 BRI3 ITSN2 SP1 PRKAG2 RXRA DENND2B NCOA5 MYO9B MEIS1 PRSS16 AXIN1 SH2B3 SYNPO CTU2 POLR3F CSF1 DGKB SPTA1 NAA25 EXTL3 ASB3 NR5A2 PRL ZC3HC1 RSPO3 RAI14 JAG2 VPS39 VAMP3 UBAP2 DPP4 C2CD3 C21orf91 TYRO3 DDR1 PLLP RNF43 ITPR1 PML PHC2 PIAS1 CENPW LEKR1 MARK4 RUNX1 SDC1 DLL1 LMO2 IL2RB CR1 PNPO CRLF3 CSPG4 TMEM9 TIE1 TRIB2 PACRG FUT2 ARL15 SPRTN SMAD1 TTC13 TBX6 FOXD2 TPD52L3 MPRIP RGS12 BEND7 KLF6 FCRLA TTBK2 FZD8 DGKD BMAL1 YPEL2 SIM1 MAPKAP1 NUMBL HMGA1 RORC PTPRJ ING5 IFT22 FANCC MYH11 SPTBN1 PTBP1 IGF1R RYBP ELL UGT8 AFF1 NUF2 MEF2C STX1B CGNL1 MYB MUC3A COPZ1 UBXN6 OPA3 RREB1 RBKS MYO9A LEPR DLG4 EFNA1 ZFPM1 MUC21 DPF3 GIP ERG WWP2 CUX2 NREP SPDYA XBP1 TRRAP AS3MT KLF7 LRRD1 MTX1 GFOD1 EMC10 BSN HNF4G MET N4BP1 LTBP4 PLPP3 WNT7A TCF21 PAX8 TTBK1 PPM1F KITLG OSMR PKHD1 PTPN2 HLF KLRG1 TRPC7 NFIB DAB2 TFR2 SYT11 PLCL2 KDM6B ADGRL4 RUSC1 PHB1 CHAF1A MLLT3 FGD5 KCNK3 CTBP2 CCER1 ADCY4 LPIN1 TTC28 NRG1 CIMIP4 FBXO21 AAK1 GLIS3 EPAS1 RGS14 APOB FBLN2 GAS6 CLIC4 ADCY6 TJAP1 WNT3 ATP5PO POU2AF1 TRPM3 SERPINE1 ARID2 RAP1A SLC25A37 BRAP ASH1L HFE FKBP4 TAP2 RBM38 HEXA B3GAT1 PHGDH TRIB1 IRS1 DDX41 GFI1B RERG RIGI NOSIP EGLN2 ATXN10 TDRP FADS2 MAPT HSPB9 MCTP2 HLA-DPB1 SOX6 CPSF6 MTMR3 OBP2B PRRX2 GON4L JADE2 MYH9 RFT1 ETV6 FZD7 QKI PEPD TOX3 RBPJ POMP CRHR1 SNX30 CASZ1 ABCF2 DACH1 SRRT PLCB1 ESRRG AOC1 EDN1 GALNS EYA4 KCNK5 CCDC9 DMPK SOX5 PREP RNF39 PYGB PKN2 PUM1 KLF1 ENOX1 WNT7B MORC2 NCAN ANXA3 SRSF4 FAT1 FLOT1 TNPO1 EBF1 DOT1L AQP4 SMAD6 RAB5B MAST2 WLS BACH1 MPZL2 SAV1 LIPE CD5 SOX17 NTPCR CTIF NCOA7 ADH1B DDX6 SMAD3 STX16 STMN3 TRIM4 SAE1 DISC1 TACR2 FGFR4 CXCL12 IRS2 NPVF SOS2 PLK2 IMPA2 AHI1 MCM7 FXYD1 TBK1 RBMS3 C5AR2 EGLN3 KIF5A PANK1 HLA-DRB5 LAMC1 BAHD1 PCGF5 NCOR2 GRHL2 YDJC GLTP TBX3 SMAD7 IRX6 PXK SCN4A ABCA6 OR8S1 PTPRU KALRN ITPR3 ELP4 SPAG1 GSTA5 AGFG2 ULK4 NFIA LAT SIM2 DDX17 IRX1 RNLS SSH2 PRG4 SPI1 CHD9 FGD2 EXD1 RARB GOSR2 RSPH9 RRAGC MEF2A ABCF1 AMZ1 BICC1 VMP1 VAC14 VAV2 HNF4A MAFB FMN1 EDNRA RORA HK1 FAT4 LSP1 UBE2H NGF MUCL3 MITF KIF1B EGLN1 CREM WT1 TRABD2B VLDLR FOXO1 GYS2 HKDC1 ESR2 ABCA1 ACTN4 RGS3 LIN54 GBGT1 ZHX3 ZEB2 ATXN2 MAG ESRP1

Column: elife-75317-supp1.xlsx-Supp_Table_7-Unnamed_14
Caption: evidence of horizontal pleiotropy or weak instrument bias (Figure 1a, Figure 1—figure supplement 1a, **Supplementary file 1**)  Supplementary tables 1-24
Genes (593): CD5 LRIG1 PTBP1 PDE7B PRL AAK1 LSP1 NCALD INHBC VPS39 LIN54 STX17 SPTBN1 SKAP1 SPI1 DDR1 BID SOX5 SCN8A LAMC1 GATA5 NDRG4 MGRN1 SRSF4 RORA HNF4G FOXF1 FMN1 SUSD1 IGF1R TBX21 IMP3 MYL10 SPDYA PLLP KDM6B DMBX1 PROX1 STX1B MECOM MLLT3 KDM3B NUF2 ZAN IL2RB PPP1CB PRKAG2 DHX34 NRG1 NTPCR ZC3HC1 NCOA5 POMP OR5V1 MPZL2 TTLL4 RMI1 PXK HDDC2 KITLG EXD1 FBXO24 ACTN4 MEIS1 UGT8 CTU2 RBM38 PTPRJ DCDC1 ZFPM1 EYA4 GIP RXRA HLA-DPB1 GMPR EYA2 GCKR DENND2B ARL4A CCND2 MITF OR8S1 JAG1 TOX3 TOX2 CIMIP4 BTNL2 SNX30 GCDH EMP2 SIM2 EGLN2 FCRLA SSH2 TRIB1 ATXN2 BANK1 TPM1 VAC14 SPECC1 THEM4 SH2B2 ELF3 MYO9A FMNL1 KCNK5 MET WNT7B INSR AIRE ING5 GALNS THADA SPTA1 VDR TBX5 ASB16 PLCL2 DPEP1 LTBP4 DHRS3 NAT8 EHD4 FHL2 CPSF6 FRMD5 FAM20C PSD4 OSMR PREP WLS PTBP3 AOC1 RAB5B ITSN2 JADE2 ELP4 SURF6 FXYD1 RERG NOSIP ULK4 FAT1 NAT16 HLF TAF3 CCDC9 BMP7 SRRT FANCC PTPRU MAPKAP1 EXOC3 SP4 MN1 HFE BACH1 IRX6 ABCA1 N4BP1 OR2J2 TAP2 NSD1 WAC FAF1 PEPD CXCR4 LMO2 MUC3A CSF1 SKIC2 KIF2A TRPC7 NPVF BAHD1 PKN2 CCER1 CTIF SERPINE1 C2 DDA1 KIF1B FUT2 ADGRV1 SPAG1 TTC13 DNA2 B3GAT1 DDX50 SMAD7 CAV1 AMHR2 CNOT2 HDAC5 ITPR1 FGD5 MBNL1 HKDC1 ITPR3 NEFH TBX6 GLRA2 ATXN10 HEXA PTPN2 DLL1 BCL7B CBFA2T3 NRAP SLC44A4 TRPS1 NRIP3 RECQL5 PUM1 KLF7 FFAR2 KLHL3 SMYD2 WWOX PRRX2 MORC3 VLDLR NUMB ZFPM2 EDNRA WT1 AMPD3 FZD7 PHGDH ADH1B CD86 DRD2 GFI1B BSN SRSF3 VEGFC TFR2 PRSS3 AFF1 CFB DGKD SALL1 PTPRC TTBK1 CTC1 TLL1 SPO11 ESRRG LAT PCGF5 ERG HCAR1 A1CF PACRG CORO7 KIT RAF1 ZEB2 ALX1 NAA25 MFF FAT4 NUMBL MCTP2 MORC2 BDNF NOVA2 PIAS1 ADCY9 EGLN1 TJP2 WNT7A APOL3 TMC6 CSPG4 SCGN RSPO3 LPIN1 C21orf91 CALD1 RGS14 ARID2 FZD8 SOCS5 TYRO3 GAS6 RAI14 SGK1 MTMR3 FOXO1 AXIN1 KLRG1 MAP1S CGNL1 MARK4 GON4L BCAS3 AP3D1 OST4 ANXA3 OPA3 LSM4 PTCD1 NRG4 DAB2 CRLF3 BEND7 PKHD1 FOXC1 TBK1 TET2 PPP5C PLCD3 FGF5 TBX3 EGLN3 MAFB PLK2 OBP2B PHB1 SPPL3 NGF FKBP4 BICC1 MCCD1 TMEM9 PPARG PHC2 AQP4 TFDP2 TNK2 VAMP3 LEPR PPM1F GDF2 PTK7 FBF1 IKZF3 TERT CBX7 NCOR2 NFIB TPD52L3 RARB PRKDC APOB IRS2 LRRD1 AHI1 CRHR1 MEF2C BCL6 NRIP1 FBXO21 SENP1 CSF2RB NCOA7 CTBP2 TDRKH RUNX1 STX16 NFE2 MEF2A QKI GSTA1 FBLN1 C2CD3 HNF1A NREP HSPB9 MTX1 FBXW12 PMEL C1QL1 RBMS3 FOXD2 PKDCC IRS1 DDX41 LEKR1 TIE1 GMDS ESR2 POLR3F ETV6 HNF1B PRSS16 ARL15 SMAD1 POU2AF1 WWP2 CR1 IER3 GLIS3 LFNG HBS1L RUSC1 RAMP2 STAT2 FADS2 RCN1 AFF3 AMZ1 NSF MYH11 HEG1 HNF4A SS18L1 KALRN CASZ1 RNLS PLPP3 RREB1 ENOX1 PMP22 MYH9 PANK1 TGM5 DMWD SOX17 FEM1B FKBPL AGFG2 BMAL1 EPAS1 TRPM3 NPAS2 FOXP1 LBH MAML2 NR5A2 BRI3 STMN3 LIPE KCNE2 KCNH1 IFT22 SIM1 BABAM2 CPEB2 TOMM22 EPO SOS2 CUX2 FGFR4 HLA-DRB5 FLRT2 ZMIZ1 ABHD8 MPRIP KIF5A SYNPO SYT11 DOT1L CEBPA TCF21 GSTA2 PDE9A PEAR1 FOLH1 RAB34 DLL4 ASXL2 SDC1 COX5A DISC1 YPEL2 ZNF12 PODXL EMX2 EMC10 MCFD2 AZGP1 MAST2 RRAGC ZMIZ2 PDGFC KLF6 BMP10 CREM TNPO1 SERPINF2 WNT3 BTAF1 VEGFA IRAG1 ATP5MG PSMG1 PHF11 TRIB2 RSPH9 ADGRL4 XBP1 TTBK2 CENPW TTC28 HMGA1 RGS12 GPRC5A CHAF1A TDRP ASH1L IRX1 TRABD2B GLTP RIGI TJAP1 RNF43 MCM7 SLC25A37 SAV1 S100Z TRIM4 EDNRB DACH1 FUT8 RFT1 SMAD6 B3GALT4 SCD5 ASB3 DDX23 EFNA1 KCNQ1 ACTN1 ADCY4 GYS2 ABCA6 MAPT FLOT1 CXCL12 MYO9B ELL VMP1 FBXO22 PDE8A HK1 MPDZ BFSP1 GOSR2 PALM3 GPN1 RYBP SUPT4H1 RAP1A PLCB1 GORAB PHGR1 TAF4B SH2B3 SAE1 ADCY6 PDE8B ATP5PO DGKB ABCF2 LY86 ITM2B FGGY SOX6 TMCC3 DLG4 GATA3 NFIA CLCNKB ARNT2 PLD2 EDN1 EIF3J TREH POP7 HES1 EBF1 CLIC4 PRR12 SAMM50 OGDHL ESRP1 UBE2H GFOD1 WBP1L SCAP SPRTN JAG2 FBLN2 DPF3 BRAP MYB KAT5 FGD2 ABCF1 VAV2 IMPA2
